Paper: PMC8609233
Source: Rummagene, which extracts columns of genes from supplementary tables. Genes are given as human symbols even where the study used another organism, and not in the table's order.

Column: mmc10.xlsx-Sheet1-Table_S9_Top_40_upstream_regulators_identified_by_IPA_of_DBA-specific_DEGs_and_their_target_molecules_in_dataset
Caption: al., 2014, and MyoG, a muscle-specific TF involved in the myogenesis (Tables S8 and **S9**)  Table S9. Top 40 upstream regulators identified by IPA of DBA-specific DEGs and their target molecules in dataset, related to Figure 4
Genes (36): ACER3, AIPL1, AP2M1, ASH2L, ATXN2, BBC3, CSRP3, CST5, CUL3, CXXC4, DES, DKK1, DPY30, EFNA2, GUCY2F, HMG20A, JAK2, LCMT1, LMNA, MID1, MYBPC3, MYLK2, NME1, PAK2, PARP14, PAX7, PLEC, PPP2R1A, RAD51C, RNASEH2B, RSPO2, RSPO3, SIX4, TP53, UTRN, WNT6

Column: mmc11.xlsx-Sheet0-Table_S10_Top_50_upstream_regulators_identified_by_IPA_of_differentially_expressed_oryx_dammah_genes
Caption: upstream regulator for Oryx dammah DEGs, let-7 miRNA and POU5F1 were identified by IPA (**Table S10**)  Table S10. Top 50 upstream regulators identified by IPA of differentially expressed Oryx dammah genes, related to Figure 7
Genes (43): ATF6, BACH1, BRCA1, BRD4, CASP4, CBLC, CCND1, CDK19, CLOCK, CST5, E2F1, E2F4, EIF4G1, EPO, GADD45GIP1, GSTK1, HERC2, HGF, HNF4A, IGF2, IGFBP2, IKBKB, IL2, LMNA, MTOR, MYD88, NLRX1, NMU, POU5F1, PRMT6, RAE1, RASSF1, RBX1, RRP1B, SHH, SIGIRR, SIN3A, SP110, SQSTM1, TBX2, TP53, TRIB3, YY1

Column: mmc9.xlsx-Sheet1-Table_S8_Top_40_upstream_regulators_identified_by_IPA_of_C3H-specific_DEGs_and_their_target_molecules_in_dataset
Caption: marker (Aloisio et al., 2014), and MyoG, a muscle-specific TF involved in the myogenesis (**Tables S8**)  Table S8. Top 40 upstream regulators identified by IPA of C3H-specific DEGs and their target molecules in dataset, related to Figure 4
Genes (29): ANP32A, ARID3A, CCND1, CDK4, CDK8, CIRBP, CST5, CUL4B, ELOA, HNF4A, KAT2A, MNAT1, MXD1, MYOC, MYOG, NOC3L, OLA1, POLR2A, PRKN, PTGER2, RFX4, RICTOR, RPL23A, RRP1B, SNCAIP, TP53, TRIM63, TRPS1, YY1

Column: mmc3.xlsx-Sheet1-Table_S2_Top_30_upstream_regulators_identified_by_Ingenuity_Pathway_Analysis_IPA_and_their_target_molecules_in_dataset
Caption: al., 2017, Dppa4 (Eckersley-Maslin et al., 2019), and Pou5f1 (known as Oct4), were identified (**Table S2**)  Table S2. Top 30 upstream regulators identified by Ingenuity Pathway Analysis (IPA) and their target molecules in dataset, related to Figure 3
Genes (25): ACTL6A, BAHD1, CCND1, CDK19, CDKN2A, CHEK2, DPPA2, DPPA4, E2F4, ESR1, GAS2L3, HGF, HNF4A, LMNA, NR3C1, NUPR1, PGR, POU5F1, PRKAG3, SMAD4, SP110, TCF4, TP53, TP63, USP3

Column: mmc8.xlsx-Sheet1-Table_S7_Top_40_upstream_regulators_identified_by_IPA_of_B6-specific_DEGs_and_their_target_molecules_in_dataset
Caption: The upstream regulators identified by IPA from B6-specific transcripts included Dux, Dppa4, and Zscan4c (**Table S7**)  Table S7. Top 40 upstream regulators identified by IPA of B6-specific DEGs and their target molecules in dataset, related to Figure 4
Genes (31): APP, BAG3, BAHD1, BRD2, CD28, CST5, CTNNB1, DNM1, DPPA4, FBXW7, FOLR1, GTF2IRD1, HNF4A, LARP1, LMNA, MAX, MMP12, MMP3, MYC, MYCN, NRP1, ORC6, PHF12, POLG, PTEN, RAPGEF1, RPS15, SOX4, TCOF1, THAP11, USP3
